Paper: PMC10717444
Gene lists read by software from the paper's tables and supplementary files (Rummagene). Names were converted to human gene symbols, whatever the organism studied; row order is not kept.

Column: 13287_2023_3603_MOESM8_ESM.xlsx-Table_S7-Unnamed_1
Caption: time series SARS-CoV-2 infection model. The analysis revealed six modules (Fig. 4A, Additional file **8**)  Additional file 8. Table S7. Detailed list of proteins in six expression profiles identified by co-expression analysis
Genes (405): ABCD3, ABRACL, ACSL4, ACSS3, ADAMTS15, ADAMTS9, ADNP, AEBP1, AIMP2, AJUBA, AKAP8L, ALAD, ALKBH4, ALKBH5, ANXA2, ANXA4, AP1S1, AP3S1, APLP2, ARID3B, ARL8A, ARMCX1, ARPC3, ARPC4, ATF7IP, ATOX1, ATP5ME, ATP5MF-PTCD1, ATP5PD, ATP5PO, ATP6V0D1, ATP6V1C1, ATP6V1D, ATP6V1G1, B2M, BANF1, BCAM, BIN1, BMPER, BOLA2, BPGM, BZW1, C12orf57, C19orf25, CABIN1, CALML5, CASC3, CAT, CCM2, CCN1, CCN2, CCND2, CD2AP, CD63, CD81, CDK4, CDK5, CENPV, CFL1, CHMP3, CLIC1, CLIC4, CLN5, CNN3, CNTN5, COG4, COG7, COG8, COL12A1, COL2A1, COMMD4, COMMD5, COMMD6, COMMD8, COMMD9, COPE, COPS2, COPS4, COPZ2, COTL1, COXFA4, CRBN, CRKL, CRNKL1, CSTB, CTCF, CTDNEP1, CTIF, CTNNBL1, CTSA, CTSL, CUL4A, CUX1, CYP2W1, CYP51A1, CYRIB, DCK, DCTN3, DCUN1D1, DDI2, DDT, DERA, DERL2, DHRS1, DIPK2A, DKK2, DNAJC11, DNAJC17, DNAJC7, DOHH, DPF2, DPY19L1, DSC3, DSTN, DTYMK, DUSP23, DYNC1I2, DYNLL1, DYNLL2, DYNLT3, DYRK1A, ECI1, EDEM3, EFHD2, EGFL7, EHHADH, EIF2S1, EIF3L, EIF3M, ENY2, EPS8L1, ERH, ERI3, EXOSC2, FADS1, FAF2, FAHD1, FAM76B, FAM91A1, FANCI, FIS1, FYCO1, GAMT, GEMIN6, GGPS1, GLA, GLB1, GLMN, GLRX5, GMFB, GNA11, GNPNAT1, GOLGA7, GOLM1, GOLPH3, GPS1, GPX8, GRAMD1A, GSTA4, GSTK1, GSTO1, GSTP1, HAND1, HAT1, HMOX2, HOXB4, HPCAL4, HPF1, HRAS, HS2ST1, HSPBP1, IAH1, IDI1, IDUA, IER3IP1, IFT81, IL1RAP, ILK, IPO5, IRF2BP2, IST1, ITPRIP, KDM4A, KIAA1191, KLHDC7B, KPNA2, KPNA6, KRT8, LAMTOR2, LANCL1, LANCL2, LGALS2, LGALS3BP, LIG1, LIMCH1, LRCH2, LSM3, LSM5, LYPLA2, LYRM7, LZTFL1, MACROD1, MAGOH, MAGOHB, MAN2A2, MARCHF5, MBOAT7, MCTS1, MED12, MED30, METTL26, MFSD8, MGP, MOB4, MPDU1, MRPL44, MRPL46, MRPL53, MRPS21, MRPS24, MRPS27, MTX1, MXRA5, MYL6, MYRF, NAA25, NAA50, NAPA, NCDN, NDUFA2, NDUFA5, NDUFB1, NDUFB10, NDUFB11, NDUFB9, NDUFS3, NDUFS8, NEK6, NHERF1, NHP2, NHSL1, NHSL2, NIBAN1, NIT1, NKTR, NLE1, NLRX1, NOL4L, NOP10, NOP53, NTRK2, NUDT21, NUP85, NUTF2, ORC3, OTUB1, OVCA2, PALS1, PCBD1, PCDHGB6, PDF, PEPD, PEX11B, PFDN1, PFDN5, PFKP, PGLS, PHAF1, PI4K2A, PIK3C3, PIK3R4, PIN1, PLD3, PLEKHM2, PM20D2, PMVK, POLR2G, POMP, PPIF, PPIP5K2, PPL, PPM1A, PPME1, PPP1CB, PPP1CC, PPP1R7, PPP2CA, PPP2R1A, PPP2R5E, PRAF2, PROSER2, PRPS2, PRSS23, PSMC2, PSMC5, PSMD10, PSMD11, PSMD12, PSMD13, PSMD6, PSME2, PSME3, PTP4A2, PTPA, PTRH2, PTRHD1, PTTG1IP, PUDP, PYCR3, QRICH1, RAB13, RAB22A, RAB32, RABGGTA, RANBP6, RBBP6, RDH11, RDH14, RFC3, RIMOC1, RIOK3, RP2, RPA3, RPL35A, RPLP1, RPS11, RPS15A, RPS17, RPS27A, RPS28, RSPRY1, RTN3, RTRAF, S100A11, S100A16, SARDH, SBNO1, SCFD1, SCLY, SCO1, SDSL, SEC13, SEC22B, SF3A1, SFRP2, SLC2A1, SLC35F6, SLIRP, SMARCAD1, SNAP23, SNAPIN, SNF8, SNU13, SORBS2, SPART, SPDL1, SPIN1, SPINT1, SPRYD4, SRP9, SRPRB, SRSF10, SSR3, STARD13, SULT1E1, SYAP1, TBC1D13, TBC1D7, TENM3, TGFBR3, THADA, THEM6, TMT1A, TPM3, TRAPPC2L, TRAPPC3, TRMT10C, TRMT112, TRRAP, TSC22D4, TSN, TSPAN15, TTC38, UACA, UBE2I, UBE4A, UBFD1, UBL5, UPK3B, UQCC1, VAMP7, VBP1, VGLL4, VKORC1L1, VPS28, VPS36, VPS53, WIPF1, XRCC4, YWHAB, YWHAG, YWHAH, YWHAQ, YWHAZ, ZC3H15

Column: 13287_2023_3603_MOESM7_ESM.xlsx-Table_S6-Unnamed_1
Caption: the specific under-expressed protein patterns via an expression profile clustering (Fig. 3, Additional file **7**)  Additional file 7. Table S6. Detailed list of specifically under-expressed proteins in the SARS-CoV-2-infected hiPSC-derived cardiomyocytes at different timepoints
Genes (404): ABCD3, ABRACL, ACSL4, ADAMTS15, ADAMTS9, ADNP, ADO, ADSS1, AFF4, AFG2A, AGRN, AIMP1, AIMP2, ALKBH4, ANK3, ANKRD28, ANXA2, ANXA4, ANXA6, AP1S1, APLP2, APOOL, ARHGAP1, ARID3B, ARL8A, ARMCX1, ARPC4, ARPC5L, ASNS, ATP11A, ATP11B, ATP5PO, ATP6V0D1, ATP6V1C1, ATP6V1G1, BAG2, BBS2, BMPER, BRD3, BST1, BYSL, BZW2, C12orf57, C1orf50, C3, CABIN1, CALML5, CAPZA1, CASC3, CAST, CBL, CCM2, CCN2, CD63, CD81, CDC42EP4, CDH1, CDK5, CEP41, CFL1, CHMP3, CHP1, CISD2, CLIC4, CLN5, CNN3, CNTN5, COG7, COL12A1, COL2A1, COL6A3, COMMD5, COMMD6, COMMD8, COMMD9, COPE, COXFA4, CPE, CPOX, CRBN, CRTC3, CTCF, CTIF, CTNNB1, CTNNBL1, CTSA, CTSL, CYB5R3, CYP2W1, DCK, DCTN3, DCUN1D1, DDT, DDX56, DERA, DHRS1, DHRS13, DKK2, DNAJC1, DNAJC11, DNAJC17, DNAJC7, DPY19L1, DSP, DSTN, DTYMK, DYNC1I2, DYNLL1, DYNLT3, DYRK1A, ECI1, ECSIT, EDEM3, EGFL7, EHHADH, EIF3L, EIF3M, EMC7, ENY2, EPS8L1, ERH, ERI3, ETFA, EXOSC2, FADS1, FAM76B, FAM91A1, FANCI, FN1, FOXJ2, FUNDC2, FYCO1, GAMT, GFPT2, GIT2, GLA, GLB1, GLRX5, GNB3, GNG5, GNPNAT1, GOLGA7, GOLM1, GOLPH3, GPX7, GRAMD1A, GRIPAP1, GSTK1, GSTM1, GTF2H1, HAND1, HAT1, HEATR3, HOXB4, HOXC8, HPF1, HS2ST1, HSPB1, IDI1, IDUA, IFT81, IL1RAP, ILK, INTS14, IPO5, IRGQ, IST1, ITFG2, ITGB4, JMJD6, KANK1, KBTBD11, KBTBD2, KCMF1, KDM4A, KLHDC7B, KPNA2, KPNA6, LAMTOR2, LANCL1, LDB2, LGALS2, LGALS3BP, LIG1, LMBRD1, LRBA, LRCH2, LRRC4B, LSM4, LSM5, LZIC, MACROD1, MAGOH, MAN2A2, MAP2K7, MAP3K1, MAP3K2, MAPK7, MAPKBP1, MARCHF5, MATR3, MB21D2, MED12, MED30, MED8, METTL26, MFSD8, MIA2, MKLN1, MRPL3, MRPL44, MRPL53, MRPS21, MRPS24, MRPS27, MT-ND4, MTX1, MVB12A, MXRA5, NAA50, NAPA, NCALD, NCAM1, NDUFA2, NDUFA5, NDUFAB1, NDUFB9, NDUFS8, NEK6, NIBAN1, NLE1, NLRX1, NOP53, NOTCH1, NT5C, NTRK2, NUDT21, NUP210, NUTF2, OCIAD2, ORC3, OTUB1, OXR1, PDCD2L, PDCD6, PDE3A, PDF, PEPD, PEX11B, PFDN5, PGAM1, PHACTR4, PHAF1, PI4K2A, PIK3R4, PIN1, PITPNM1, PLD3, PLEKHM2, PLXND1, PM20D2, POLB, POLR1E, POLR2G, POLR2M, POU2F1, PPL, PPP1CB, PPP1CC, PQBP1, PRCC, PRKACB, PROSER2, PRPS2, PRR36, PRSS23, PSMC2, PSMC5, PSMD11, PSMD6, PSMD8, PSME3, PTP4A2, PTRHD1, PTS, PTTG1IP, PUDP, PWWP3A, PYCR2, QRICH1, QSOX2, RAB10, RAB22A, RAB23, RAB35, RABAC1, RABGGTA, RANBP6, RCC1L, RDH11, RDH14, RFC3, RHBDD3, RILPL1, RIMOC1, RIOK3, RP2, RPA3, RPE, RPL15, RPL21, RPL24, RPLP1, RPS15, RPS17, RPS18, RRP15, RSPRY1, RTL8C, RTN3, RUNX1T1, S100A6, SCO1, SDE2, SDHA, SEC11A, SEC13, SEC22B, SEPHS2, SERPINE2, SGMS1, SH3GLB2, SKP1, SLC1A3, SLC35E1, SLC35F6, SMARCAD1, SMYD5, SNAP23, SNAPIN, SNRPB2, SNU13, SNUPN, SNX15, SON, SPCS1, SPDL1, SPIN1, SPRYD4, SRGAP3, SRP9, STARD13, STX12, STXBP6, SUB1, SULT1A1, SULT1E1, TAGLN2, TAPBP, TBC1D13, TBC1D4, TBC1D7, TECR, TENM3, TGFBR3, THADA, THEM6, TMBIM1, TMEM14C, TMEM41B, TMT1A, TNFAIP8, TP53RK, TPM3, TRAM1, TRAPPC2L, TRAPPC3, TRMT10C, TRMT112, TRRAP, TSPAN15, TUBB8, TXNDC12, TYMP, UACA, UBE2I, UBFD1, UPK3B, UQCC1, UQCRB, VAMP7, VAT1L, VCP, VKORC1L1, VMP1, VPS28, VPS36, WBP4, WDR26, WDR41, YIF1B, ZC3H18, ZC3H4, ZFYVE19

Column: 13287_2023_3603_MOESM6_ESM.xlsx-Table_S5-Unnamed_1
Caption: file 1: Figure S3A,B, Additional file 4: Table S3. There were 354, 545, and 74**6**  Additional file 6. Table S5. Detailed list of specifically overexpressed proteins in the SARS-CoV-2-infected hiPSC-derived cardiomyocytes at different timepoints
Genes (472): AASS, ABI2, ABRACL, ACAA2, ACAD8, ACIN1, ACSL1, ACSL4, ACSS3, ACTL6A, ADAMTS15, ADGRL2, AEBP1, AFF4, AFG2A, AGA, AGL, AGO2, AHCTF1, AJUBA, ALKBH5, ALOX15, AMDHD2, AMIGO2, ANK3, AP3D1, APEH, ARAF, ARHGAP28, ARHGEF12, ARID3B, ARL8A, ARPC1B, ARPC5L, ARRB1, ARSB, ARVCF, ASAH1, ATL3, ATP11B, ATP5F1A, ATP5ME, ATP6AP1, ATP6V0A1, ATP6V1D, B2M, BAG2, BANF1, BCHE, BCL11A, BCL2L13, BIN1, BRD7, BRD8, BZW2, C19orf25, C1orf50, C3, CALML5, CAPRIN1, CARNS1, CASC3, CAST, CAT, CBL, CBR4, CCAR2, CCN1, CCN2, CCND2, CD63, CDC50A, CDH1, CDK4, CELF2, CEMIP2, CETN2, CGN, CHD4, CHP1, CISD2, CLINT1, CLK4, CLN5, CMTR1, CNN3, CNTFR, COL11A1, COL12A1, COMMD4, COMMD8, COPZ1, COPZ2, CPE, CPNE2, CPSF2, CPVL, CRBN, CREB1, CRNKL1, CRTC3, CSDC2, CTSA, CTSH, CTSL, CWF19L1, CXADR, CYFIP2, CYP2W1, CYP51A1, CYRIB, DCAF16, DDX5, DEK, DENND4C, DES, DHFR, DHX30, DHX38, DIP2C, DKK2, DNAJC11, DNAJC13, DNMBP, DNPEP, DOHH, DPP3, DRG2, DSC3, DSTN, DYNC1I2, DYNLT3, DYRK1A, ECPAS, EGFL7, EHHADH, EIF2S3, EIF3D, EIF4G3, EPS8L2, ERF, ESF1, EXOSC3, EXOSC7, FADS2, FANCI, FBXO2, FBXO3, FBXO38, FGD1, FGFR2, FH, FIP1L1, FIS1, FLII, FMR1, FN1, FSTL1, FUBP1, FYCO1, GAA, GALC, GAS2, GBA1, GCFC2, GFPT2, GLA, GLB1, GLG1, GLRX5, GNPNAT1, GOLIM4, GOLM1, GOT2, GPNMB, GRIPAP1, GSTA4, GSTM1, GSTP1, GTF2H1, GTF2I, HADHB, HAND1, HDAC2, HEXA, HMGN5, HNRNPAB, HNRNPD, HNRNPL, HNRNPUL1, HNRNPUL2, HOXB4, HOXC8, HPCAL4, HSD17B8, HSPD1, HTATSF1, HTT, IARS2, IER3IP1, IFT140, IFT81, INPP5F, IQSEC1, IST1, ITGA2, ITGB4, ITPRIP, KANK1, KBTBD2, KCTD16, KDM4A, KIAA1191, KIF4A, KLHDC7B, KPNA2, KRT16, LDB2, LEMD3, LGALS2, LGALS3BP, LGMN, LLGL2, LRBA, LRCH2, LRRC4B, LRRFIP2, LRRN4, LRWD1, LSG1, LSM3, LSR, LZIC, MAB21L2, MAGI1, MAN2A2, MAP1A, MAP2K7, MAP3K2, MAPKBP1, MBNL1, MCAM, MCCC2, MCM2, MDH2, MECP2, MED15, MED30, MGP, MIA2, MIA3, MIDEAS, MIOS, MKLN1, MLH1, MOGS, MPPED2, MRPL3, MRPS24, MRTFA, MSH6, MT-ND4, MTM1, MTREX, MYEF2, MYO1D, MYO5B, MYRF, NAXD, NBEA, NBN, NCBP3, NDUFA5, NDUFB11, NDUFS1, NELFE, NEO1, NEU1, NF2, NFKBIE, NHERF1, NIPBL, NKTR, NLRX1, NOP53, NR3C1, NRDC, NTRK2, NUCLEOLIN, NUP153, NUP210, NUP37, NUP43, NUP85, NUP98, NXF1, OCIAD2, OGT, OSBP, OTUB1, P3H2, P4HTM, PACS1, PAICS, PAK2, PALD1, PARD6B, PARP14, PCDHGB6, PCOLCE, PDCD2L, PDE3A, PDF, PDHA1, PDPR, PDS5B, PEAK1, PFDN1, PFKP, PGAM1, PHRF1, PHYKPL, PIGT, PIK3R4, PLXNB2, PLXND1, PM20D2, PNKP, POLDIP2, POLR1E, POLR3C, POMK, POU2F1, PPME1, PPP1R7, PPP4R2, PRKACB, PROSER2, PRR36, PRRC2A, PRRC2C, PSMC2, PTBP1, PTPRK, PTTG1IP, PUDP, PWWP3A, QRICH1, RAB10, RABL6, RAI1, RBM12, RBM12B, RBM33, RBMX, RCC1, RCC1L, RCC2, RFC3, RILPL1, RIMOC1, RNF121, RNF126, RPA1, RPE, RPL22, RPS18, RPS27A, RSBN1, RSL1D1, RTL8C, S100A6, SAFB2, SARDH, SBNO1, SCLY, SCO1, SDE2, SDF2L1, SEH1L, SELENOF, SEPHS2, SETD1A, SF3B2, SF3B4, SFPQ, SFXN3, SGCB, SGMS1, SGSH, SKP1, SLC12A2, SLC25A46, SLC2A1, SLC30A9, SLC38A10, SLC44A1, SLC4A2, SLC7A7, SLTM, SMARCAD1, SMARCC1, SMG6, SMNDC1, SMPD1, SNAPIN, SNRNP200, SNRPD3, SNX17, SNX27, SP1, SRSF1, SSH3, STARD13, STAT2, SULT1E1, SUN2, SUPT5H, TAF3, TAGLN2, TAPBP, TBC1D8B, TCOF1, TECR, TGFBR3, THEM6, TJP1, TMBIM1, TMEM88, TMPO, TMX4, TNS2, TOX4, TP53BP1, TPM3, TRAP1, TSHZ3, UACA, UBE2H, UBE2I, UBE4A, UBFD1, UBL5, UBR3, UBR5, UHRF1, UQCRB, VASP, VBP1, VCL, VDAC3, VGLL4, VKORC1L1, VMP1, VPS16, WBP4, WDR26, WDR35, WDR45, WIPF1, WIPI2, WNK1, XIAP, XPC, XRCC4, YTHDF1, ZFAND6, ZFYVE19, ZMYM2, ZNF609, ZNF638, ZW10

Column: 13287_2023_3603_MOESM3_ESM.xlsx-Table_S2-Unnamed_1
Caption: the control groups (Additional file 1: Figure S1A). A total of 129 upregulated and **3**  Additional file 3. Table S2. Differentially expressed proteins identified in heart tissues between patients with COVID-19 and control samples
Genes (408): ABAT, ACACB, ACAT1, ACHE, ACIN1, ACLY, ACSL1, ACSS3, ACTA1, ACTB, ACTR2, ADH1B, ADHFE1, AEBP1, AFG1L, AFM, AGRN, AHSG, AKR1B1, AKR1C1, ALDH3A2, ALDH7A1, ANP32A, ANXA2, AP3D1, API5, APOA1, APOA2, ARHGAP1, ARL6IP6, ARL8A, ASPN, ASS1, ATAD3A, ATP1A1, ATP1B3, ATP5PB, ATP6V1C1, BANF1, BGN, BLOC1S3, BST1, C1orf198, C4A, CA1, CA2, CAB39, CACNA2D1, CAMK2A, CARHSP1, CAT, CD151, CD163, CD63, CD74, CDK18, CDKN2C, CEP170, CES1, CFAP99, CHAMP1, CHST7, CHTOP, CKMT1A, CLEC3B, CLTC, CMA1, CMAS, CMC2, CNN3, COL14A1, COL15A1, COL1A2, COL3A1, COL4A2, COL4A4, COL5A1, COL6A1, COL6A2, COL6A3, COQ10B, CORO6, CPSF1, CRK, CRP, CRTAP, CRYM, CSDC2, CSNK1A1, CSNK2B, CSRP3, CSTB, CTSB, CYB5A, CYB5R2, CYBB, CYCS, D2HGDH, DCN, DCTN5, DDAH1, DDX17, DDX20, DDX39B, DEK, DIP2C, DKK3, DNAJC8, DPT, DPYSL4, DR1, DYNLL2, ECH1, ECSIT, EIF2B2, EIF4A3, ELAVL1, ENO3, ENOPH1, EPHX1, EPM2A, EPM2AIP1, EPN1, EPN2, EPRS1, ETF1, EXOSC3, F13A1, FABP4, FAH, FAM241B, FASN, FBLN1, FBLN5, FBN1, FGF1, FMOD, FMR1, FOXK1, FTL, FUBP1, FUS, GATM, GCLC, GMFB, GMPPB, GNAS, GPD1, GSPT1, GSTK1, GSTZ1, GTF2A1, GUCY1B1, GUK1, H1-10, H1-3, H1-4, H1-5, H2BC1, H4C1, HADHA, HADHB, HAPLN1, HBA1, HBB, HBD, HBG1, HCFC2, HDDC2, HDGF, HDHD5, HIPK3, HM13, HMGB2, HNRNPA2B1, HNRNPA3, HNRNPD, HNRNPH1, HNRNPH2, HNRNPH3, HP1BP3, HPX, HRG, HRNR, HSD17B4, HSD17B8, HSPG2, IFIT1, IMPDH2, INTS5, IQGAP1, IRGQ, ISG15, IVD, KANK4, KHSRP, KLHL41, KRT1, KRT10, KRT16, KRT2, KRT5, KRT78, KRT9, LAMA2, LCP1, LDB3, LEMD2, LGALS3, LGMN, LIAS, LIPE, LMO7, LMOD1, LPCAT3, LRG1, LRRC20, LRRC8A, LTBP2, LTBP4, LUM, LYVE1, M6PR, MACROH2A1, MACROH2A2, MAP2K4, MAPK9, MATN2, MATR3, MECP2, MEMO1, METTL26, MFAP2, MFAP4, MFAP5, MLF1, MPDU1, MRPL22, MRPS25, MRPS6, MRTO4, MSN, MT-ATP6, MT-CO1, MT-ND3, MT-ND5, MTAP, MTMR9, MX1, MYH9, MYL1, MYO1C, MYPN, MYZAP, NAMPT, NAP1L1, NCLN, NDUFAB1, NFIB, NFYC, NHERF1, NKX2-5, NNMT, NOL3, NR2F2, NRGN, NTPCR, NUBP2, NUP133, OGN, ORM1, ORM2, OXCT1, PABPN1, PACS1, PC, PCK2, PCYOX1L, PDE1C, PDF, PDXP, PECAM1, PEF1, PEPD, PGD, PGK2, PGM2L1, PHGDH, PHKA1, PIN1, PLBD2, PLIN4, POSTN, PPP1R12C, PPP1R14C, PPP1R3G, PRDX6, PRELP, PRKAA2, PRKAB2, PRKCD, PRNP, PRRC1, PRXL2A, PSMD10, PURA, PURB, PXDN, QKI, RAB24, RAB35, RAB4A, RBBP9, RBM14, RBM39, RBPMS, RDH13, RDX, RIMOC1, RPAP1, RPL13A, RPL34, RPL35, RPS17, RPS6KB2, RWDD1, S100A8, S100A9, SARNP, SCRN1, SEC24B, SEC61G, SELENBP1, SELENOH, SEPHS1, SERPINA1, SERPINA3, SERPINA6, SERPIND1, SF3A3, SF3B3, SFPQ, SIRT5, SKIC3, SKIC8, SLC25A1, SLC25A20, SLC25A46, SLC2A1, SLC4A1, SLC4A3, SLTM, SMARCA2, SMARCC2, SMS, SMTN, SMU1, SOD3, SORBS1, SORBS2, SPEG, SRP14, SRP9, SRPRA, SRSF1, STRN, SUGP2, SVIL, SYNPO2L, TAF15, TAX1BP3, TBC1D17, TCEA1, TERF2IP, TFG, TGFBI, THBS1, THSD4, TIMM23, TIPRL, TLN1, TMCO1, TMEM109, TMEM258, TMSB4X, TMX4, TNXB, TPM1, TPM2, TPPP3, TRIM28, TRIM54, TSTD1, TUBA3E, TXNRD1, TXNRD2, UBAP2L, UBQLN1, UBQLN4, VAMP7, VCAN, VPS28, VSIG4, WARS1, WAS, WIPF2, XIRP2, ZRANB2

Column: 13287_2023_3603_MOESM5_ESM.xlsx-Table_S4-1-Unnamed_1
Caption: proteome identification (Additional file 1: Figure S3A,B, Additional file 4: Table S3). There were 3**5**  Additional file 5. Table S4. Differentially expressed proteins identified in SARS-CoV-2-infected hiPSC-derived cardiomyocytes at 24, 48, and 72 h
Genes (348): AATF, ABCB8, ABHD10, ABRACL, ACOX1, ACTB, ACTMAP, ADA, ADAMTS16, AFG2A, AJUBA, AK6, AMIGO2, ANK3, AP1S1, APLP2, ARHGEF18, ARL5A, ARL6IP1, ARL8A, ARMC1, ARMH3, ARPC3, ARPC4, ATOX1, ATP5ME, ATP5PD, ATP6V0D1, ATP6V1C1, ATP6V1D, ATP6V1E1, ATP6V1G1, B3GALT6, BANF1, BRK1, C12orf57, C19orf25, C9orf78, CAB39, CABIN1, CADPS, CCN1, CCN2, CCND3, CD151, CD81, CDK4, CEACAM1, CFL1, CFL2, CHMP3, CHMP5, CIAO2B, CIT, CITED2, CLDN15, CLIC4, CNOT9, CNTFR, COL12A1, COL21A1, COMMD5, COMMD6, COMMD8, COMMD9, COMT, COPE, COPS4, COPS7B, COPZ1, COTL1, COX7A2, COXFA4, CPE, CRNKL1, CTBS, CTDNEP1, CTIF, CYP51A1, DAP3, DCTN3, DCUN1D1, DDT, DDX39A, DIABLO, DIPK2A, DNAJC16, DNAJC17, DNAJC7, DOHH, DRG2, DSTN, DVL2, DYNLL1, DYNLL2, EDEM3, EED, EFHD2, EGFR, EIF1, EIF3L, ELMOD2, EMC2, ENY2, ERI3, EXOC5, EXOSC2, FADD, FADS1, FADS2, FAHD1, FAM8A1, FAR1, FGFR2, FIS1, FOXRED1, FREM2, FRG1, FST, FTL, GAMT, GATB, GEMIN4, GEMIN6, GGPS1, GMFB, GNG12, GNPNAT1, GOLGA7, GOLM1, GOLPH3, GON7, GSTA4, GSTK1, GSTM1, GSTM3, GSTO1, GSTZ1, GYG2, HAT1, HDDC2, HDHD2, HMGB3, HMGN1, HOXB4, HPCAL4, HS2ST1, HSPB6, HSPBP1, IDI1, IGFBP3, IL1RAP, ISOC2, ITGB4, JCAD, JMJD1C, KANK1, KANK4, KDELR3, KDM4B, KDM5A, KDM5B, KRTCAP2, LAMTOR2, LAMTOR3, LANCL2, LIG1, LRCH2, LSM3, LSM5, LSM7, LTN1, LYRM7, LZIC, MACROD1, MAGI3, MAGOH, MAN2A2, MAPRE2, MGP, MGST3, MICAL1, MOB3A, MOCS2, MRPL20, MRPL28, MRPL44, MRPL45, MRPL46, MRPS21, MRPS24, MRPS27, MRPS7, MT-ATP8, MT-ND1, MTARC1, MTG1, MTX1, MTX2, MXRA5, MYRF, NAA16, NAPA, NAV2, NCDN, NDUFA10, NDUFA13, NDUFA2, NDUFA5, NDUFAB1, NDUFB10, NDUFB9, NDUFS3, NDUFS8, NEDD4L, NELFCD, NHP2, NIPSNAP1, NKTR, NOL10, NUB1, NUDT16L1, NUDT2, ORC3, ORC5, OTUB1, OVCA2, PCDHGB6, PCID2, PDCD5, PDCL3, PEA15, PEX11B, PFDN1, PFDN5, PGAM1, PI4KB, PLEKHM2, PMS2, POLR3B, PPP1CC, PPP2CB, PPP2R1A, PPP2R1B, PRIM2, PRKRIP1, PRSS23, PSMD10, PSMD6, PSME3, PSMF1, PTP4A2, PTRHD1, PTTG1IP, RAB22A, RABGGTB, RASA2, REP15, RILPL1, RIOK3, RPA3, RPGRIP1, RPL30, RPL7L1, RPLP1, RPS27A, RSPRY1, RTL8C, RTRAF, RUFY2, S100A10, S100A11, S100A16, SACK1H, SALL2, SBNO1, SCO1, SEC22B, SEC61G, SERPINB8, SERPINE3, SETX, SF3B6, SGMS1, SH3BGRL3, SH3PXD2A, SKP1, SLC15A4, SLC39A7, SLC3A2, SMPD1, SMYD3, SNAPIN, SNRPE, SNU13, SNX8, SOAT1, SPDL1, SPR, SPRYD4, SRP14, SRP9, SRPK2, SYAP1, SYNCRIP, TAF3, TAX1BP1, TBC1D7, TF, TFE3, TGFBR3, THAP12, THOC7, TMEM11, TMEM33, TMT1A, TOE1, TPM3, TPRKB, TRAPPC3, TRAPPC4, TRMT10C, TRMT112, TSN, TSPO, TUBB3, TYMS, UBE2I, UBL5, UBTD2, UFC1, UNC50, UNC5B, UQCRB, VAMP7, VBP1, VMP1, VPS28, WDR41, YWHAB, YWHAG, YWHAQ, YWHAZ, ZFAND1, ZFAND2B, ZFP36L1, ZNF397, ZW10

Column: 13287_2023_3603_MOESM5_ESM.xlsx-Table_S4-2-Unnamed_1
Genes (534): ABCD3, ABRACL, ACAD10, ACO1, ACSS3, ACTA1, ACTN1, ADAMTS9, AGPAT5, AHNAK2, AK6, ALDH7A1, ALKBH7, ALS2, ALYREF, AMOTL1, ANGPTL2, ANKRD11, ANKRD13A, ANXA4, AP1S1, APOOL, AQP1, ARAP3, ARHGAP12, ARHGEF7, ARL5A, ARL8A, ARL8B, ARMC1, ARMH3, ARPC3, ARPC4, ATG5, ATP5ME, ATP5PO, ATP6V0D1, ATP6V1C1, ATP6V1E1, ATP6V1G1, B2M, BAD, BANF1, BBS2, BCHE, BCL7C, BID, BMPER, BRK1, C12orf57, C1QBP, C1orf50, C9orf78, CABIN1, CANX, CAST, CAT, CCM2, CCN1, CCN2, CD151, CD81, CDC16, CDC42EP2, CDC42EP4, CDK1, CDK16, CDK5, CDKN1C, CDV3, CDYL, CEACAM1, CFL1, CFL2, CGN, CHAT, CHMP2B, CHMP3, CHMP5, CIP2A, CIT, CITED2, CLIC4, CLN5, CNPY3, CNTFR, CNTN5, COL11A2, COL12A1, COL2A1, COL6A2, COL6A3, COL8A1, COMMD4, COMMD5, COMMD6, COMMD9, COPE, COPRS, COPS7B, COTL1, COXFA4, CPT2, CRBN, CRNKL1, CSNK2A2, CTBS, CTCF, CTDNEP1, CTNNAL1, CTSA, CTSD, CTSL, CUL1, CYB5A, CYP2W1, DAP3, DAPK1, DBI, DCD, DCK, DCN, DCTN3, DCUN1D1, DDR2, DDX20, DENND6A, DERL2, DHFR, DHRS1, DHRS13, DHX57, DIAPH1, DKK2, DLK1, DNAJC17, DNAJC7, DNASE2, DNMT1, DPM3, DPYD, DSTN, DTYMK, DYNC2I1, DYNC2I2, DYNLL1, DYNLL2, EFHD2, EGFL7, EIF2B2, EIF3L, EIF3M, EIF4EBP1, EMC2, EMC7, ENDOG, ENY2, EPHA5, EPN1, ERG28, ESF1, EXOC1, EXOSC2, F2R, FADS1, FAHD1, FAM76B, FAR1, FAU, FBXO30, FIS1, FN3K, FOXJ3, FST, GAMT, GBA1, GEMIN6, GFM2, GFPT2, GGCX, GLA, GMFB, GNA11, GNAI1, GNB3, GNG12, GNPNAT1, GOLGA4, GOLGA7, GOLPH3, GON7, GRAMD1A, GSTK1, GSTO1, GTF2H1, GXYLT2, H1-0, HAGH, HAT1, HDAC7, HDDC2, HEATR3, HEXA, HLCS, HLTF, HMGA1, HMGB1, HMGB2, HMGB3, HMGN1, HMGN3, HOXC8, HSPBP1, IAH1, IDI1, IDUA, IER3IP1, IFITM3, IFT81, IGFBP3, IGFBP7, IL18, IL18R1, IL1RAP, ILK, INPP5A, IPO11, IRGQ, KCMF1, KDM4A, KGD4, KIF20A, KIF26B, KIF4A, KLF3, KRT6C, L1CAM, LAMP1, LAMP2, LAMTOR2, LANCL2, LGALS3BP, LIG1, LIMD1, LIPA, LMBRD1, LOX, LOXL1, LOXL2, LOXL4, LRCH2, LSG1, LSM2, LSM5, LSM7, LYRM7, MAB21L2, MACROD1, MACROD2, MAGOH, MAGOHB, MAN2A2, MAP1LC3A, MAP2K1, MAPK1IP1L, MAPK7, MCU, ME1, MED1, MED12, MED19, MED30, METTL5, MGP, MICAL1, MOB3A, MORF4L1, MPDU1, MPP1, MPP2, MRPL21, MRPL38, MRPL44, MRPL46, MRPL53, MRPS11, MRPS21, MRPS24, MRPS27, MSRB2, MT-ATP8, MTARC1, MTNAP1, MTX1, MXRA5, MYO1C, MYRF, NAA50, NAB2, NADK, NAPA, NCBP2, NCCRP1, NDRG1, NDUFA10, NDUFA13, NDUFA2, NDUFA5, NDUFAB1, NDUFB10, NDUFB11, NDUFB9, NDUFS3, NDUFS5, NDUFS8, NEK6, NELL1, NFIA, NFKB2, NHERF1, NHP2, NKTR, NLE1, NMNAT1, NOTCH1, NPC2, NSFL1C, NT5C3B, NUB1, NUDT2, NUMA1, NUP42, NUP85, NXT1, OCIAD2, OGFRL1, ORC2, ORC3, OTUB1, OTULIN, OVCA2, OXR1, PARM1, PARP4, PBK, PCBD2, PCBP2, PCDHGB6, PCID2, PCNA, PDF, PDIA6, PEX11B, PEX14, PFDN5, PFN2, PGAM5, PGK1, PHACTR4, PHAF1, PHYKPL, PIGN, PIP4P1, PIR, PITPNM1, PLBD2, PLCB2, PLD3, PLXND1, PM20D2, POLB, POLR3C, PPP2R5B, PRICKLE1, PRKCG, PRKCZ, PRPF19, PRPS2, PRSS23, PSMB2, PSMD6, PSME2, PSME3, PTEN, PTGES2, PTGR2, PTMA, PTP4A2, PTPN12, PTPN13, PTRH2, PTRHD1, PTS, PTTG1IP, PUDP, PXN, PYM1, QKI, QSOX2, RAB1A, RAB22A, RAD1, RARS2, RBBP6, RBM28, RCOR2, RDH10, RFC3, RGL2, RIMOC1, RIOK1, RIOX1, RNASEH2B, RNF121, RP2, RPA3, RPAP1, RPGRIP1, RPL10A, RPL29, RPL38, RPLP1, RTN3, RTRAF, S100A11, S100A16, SACK1H, SAMD4B, SAMHD1, SBNO1, SBSN, SCAI, SCO1, SDHA, SEC22B, SEC61G, SEMA7A, SEPTIN9, SERBP1, SERPINB8, SERPINE2, SERPING1, SERPINH1, SET, SH3GL3, SHARPIN, SIL1, SLC2A1, SLC35F6, SLC75A1, SMC1A, SMC2, SMG6, SMPDL3A, SMYD5, SNAP23, SNRNP27, SNU13, SNUPN, SNX29, SON, SPDL1, SPEN, SPG7, SPINDOC, SPRYD4, SRGAP3, SRP19, SRP9, SSBP3, STARD13, STING1, STK10, STK33, SULT1E1, SUPT6H, SYAP1, TAPBP, TAX1BP3, TBC1D23, TBC1D7, TGFBI, TGFBR3, THADA, THEM6, THOC7, TINAGL1, TK1, TLCD3A, TMCC3, TMEM126A, TMEM245, TMEM68, TMEM88, TMT1A, TPM3, TRAPPC2L, TRAPPC3, TRMT10C, TRMT112, TSHZ3, TSN, TSPAN15, TSPAN6, TUBB8, TYMS, UBE2I, UBE2V2, UHRF1, UQCC1, URB1, URB2, VAMP7, VBP1, VGLL4, VKORC1L1, VPS28, VTN, WBP4, WDR24, WDR3, WDR74, WIPF1, WIPF2, XAB2, YIPF4, YWHAG, YWHAH, YWHAQ, YWHAZ, ZC2HC1A, ZDHHC3, ZFAND1, ZFP36L1

Column: 13287_2023_3603_MOESM5_ESM.xlsx-Table_S4-3-Unnamed_1
Genes (731): A2M, AASS, ABCB6, ABCD3, ABHD14B, ABRACL, ACOT7, ACSL3, ACSL4, ACSS3, ACTG2, ACTL6A, ACTN1, ACYP1, ADAMTS1, ADAMTS15, ADAMTS9, ADGRG6, ADGRL1, ADGRL2, ADO, AEBP1, AEBP2, AFF4, AGO2, AGPAT4, AGTPBP1, AHCTF1, AJUBA, AKAP5, AKTIP, ALDH7A1, ALKBH7, ALKBH8, ALOX15B, AMDHD2, AMOTL1, ANGPTL2, ANK3, ANOS1, AOC3, AP3B1, AQR, ARF1, ARHGAP1, ARHGAP12, ARHGAP28, ARHGEF18, ARHGEF7, ARID2, ARID3B, ARL8B, ARMC1, ARMCX1, ARSB, ARVCF, ASAH1, ASNS, ASPN, ATG4B, ATP11B, ATP13A3, ATP6V0A1, ATP6V0D1, ATPAF2, AVEN, BAD, BASP1, BAZ1B, BBS2, BCAP31, BCHE, BCKDHB, BCL10, BCL11A, BCL7C, BIN1, BLTP3A, BMPER, BRD7, BRD8, BRIX1, BSDC1, BST1, BST2, C12orf57, C3, CA3, CAB39L, CABIN1, CALD1, CALML5, CALU, CAMSAP1, CANX, CAPN7, CAPRIN1, CARNMT1, CARNS1, CASTOR2, CCDC50, CCN1, CCN2, CD109, CD320, CD63, CD81, CD9, CD99, CDC40, CDC42EP5, CDK1, CDK7, CDKN1C, CELF2, CENPC, CEP41, CEP43, CGN, CHAF1B, CHAT, CHCHD2, CHMP4B, CHP1, CIP2A, CISD1, CISD2, CIT, CLASP2, CLDN15, CLK4, CLN5, CLTB, CNN3, CNNM3, CNPY3, CNRIP1, CNTFR, CNTN5, COL11A1, COL11A2, COL12A1, COL18A1, COL21A1, COL2A1, COL6A1, COL6A2, COL6A3, COMMD6, COPE, COPG2, COPRS, COQ9, CORO1A, CPNE2, CPT1A, CPVL, CRACD, CRBN, CRISPLD2, CRTAP, CSDC2, CSNK1G2, CTBS, CTIF, CTSA, CTSD, CTSH, CTSL, CWF19L1, CXADR, CXXC1, CYB5A, CYB5B, CYB5R2, CYFIP2, CYP2W1, D2HGDH, DAP, DAPK1, DCLK2, DCN, DCUN1D5, DDAH1, DDR2, DDX20, DDX23, DES, DHFR, DHRS1, DHX37, DHX38, DHX40, DIAPH1, DIS3, DKK2, DLG5, DLK1, DNAJC1, DNAJC11, DNAJC13, DNAJC21, DNASE2, DNMT1, DOCK11, DPEP1, DPP3, DPP4, DPYSL4, DPYSL5, DSTN, DTD1, DTX3, DUT, DYNC1I2, DYNLT3, DYRK1A, EDEM3, EFEMP2, EFS, EGFL7, EIF1AX, EIF4EBP1, EIF4H, ELOB, EMC8, ENPP4, ENSA, ENTPD5, EPHA5, ERG28, ERI3, EXOSC3, EXOSC4, EXOSC5, EXOSC7, F2R, FADS1, FAM117B, FAM76B, FANCI, FAU, FBLN5, FBXO38, FGD1, FGF2, FKBP11, FKBP14, FKBP2, FKBP7, FLT1, FMOD, FN1, FOXJ2, FOXJ3, FUBP1, FUCA1, FUCA2, FUNDC2, FYCO1, GAA, GABPA, GAMT, GAS2, GBA1, GCA, GCFC2, GFPT2, GIGYF2, GLA, GLB1, GLRX5, GMEB2, GNG5, GNS, GOLGA4, GPATCH1, GPATCH8, GPC6, GPNMB, GPX7, GRAMD1A, GSTK1, GSTM1, GTF2I, H1-0, H2AC21, H2BC26, HAND1, HAT1, HDAC2, HEMK2, HEXA, HGSNAT, HID1, HMG20A, HMGB1, HMGN1, HMGN3, HNRNPA1L3, HNRNPC, HNRNPDL, HOXB4, HS2ST1, HSPB1, HTATSF1, HTRA1, ICAM1, IDUA, IER3IP1, IFIT1, IFT140, IGF2, IGFBP3, IGFBP5, IKBIP, IL17RA, IL18, IL1RAP, IMP4, INPP5B, IQSEC1, IST1, ITFG2, ITGAV, ITGB4, ITPK1, ITPRID2, JPT2, KANSL3, KAT5, KBTBD2, KCTD16, KDM4A, KDM4B, KDM6A, KGD4, KIAA1549, KIF11, KIF14, KIF26B, KLHDC7B, KMT2D, KPNA2, KRT16, KRT5, KRT6A, KRT9, KRTCAP2, L1CAM, LAMP1, LAMP2, LBH, LCLAT1, LDB2, LEMD2, LGALS2, LGALS3BP, LIG1, LIN28A, LIPA, LOXL4, LRP4, LRRFIP1, LRWD1, LSM2, LSM4, LUM, MAN2A2, MAN2B2, MAP2K4, MAP4K4, MAPK12, MAPK1IP1L, MAPK8, MAZ, MB21D2, MBNL1, MBNL2, MCAM, MCCC2, MCM2, MCM3, MCM4, MCM7, MED12, MED15, MED25, MED30, METTL14, METTL5, MFF, MFN1, MIA2, MIF, MIPEP, MKI67, MLH1, MNAT1, MORF4L1, MPDZ, MPP1, MPPED2, MRPL22, MRPL3, MRPL53, MRPS24, MT-ND4, MTG1, MTX1, MXRA5, MYH1, MYL6B, MYLK, NADK, NAGLU, NAXE, NBEA, NCAM1, NCAPG, NDRG1, NDUFA2, NDUFAF4, NDUFB9, NEK6, NELL1, NEO1, NEU1, NF1, NFIA, NFIB, NFKB2, NFKBIE, NGDN, NHERF1, NLRX1, NMNAT1, NOAZFP, NPC2, NTRK2, NUCB2, NUDT12, NUDT16L1, NUP210, NUP37, NXT1, OCIAD2, OGFOD3, OGN, OGT, ORC3, P3H3, P3H4, P4HA1, P4HTM, PALD1, PARM1, PARP14, PAXIP1, PBK, PBLD, PCMTD1, PCNA, PCSK5, PDAP1, PDCD4, PDCD6, PDCL3, PDF, PDS5A, PEG10, PEPD, PEX11B, PEX14, PGRMC2, PHACTR4, PHAF1, PHF2, PI4K2A, PIK3C2A, PIK3R4, PLA2G15, PLAUR, PLCB1, PLCB2, PLD3, PLEKHA7, PLXNA3, PM20D2, POLR1B, POLR2G, POLR2M, POMK, POSTN, PPM1L, PPP2R5B, PRELP, PRKCA, PRKG1, PROSER2, PRPF19, PRPH, PRPS2, PRSS23, PSEN1, PSMC2, PSMD8, PSME3, PSMG2, PTBP1, PTBP3, PTGFRN, PTGR2, PTMS, PTPN14, PTRHD1, PTS, PTTG1IP, PYM1, QRICH1, QSOX2, RAB10, RAB35, RAD1, RAF1, RAI1, RAI14, RALBP1, RAMAC, RASA2, RAVER2, RBM12B, RBM28, RBM4B, RBM8A, RBP1, RCN3, RDH10, REEP4, RETREG3, RFC1, RHBDD1, RHBDD3, RIMS1, RIOK1, RIOK3, RNF121, RNF185, RNF5, ROR1, RP2, RPA1, RPAP1, RPL15, RPL21, RPL22L1, RPL23A, RPL28, RPL32, RPLP2, RPP25, RPS10-NUDT3, RPS15, RPS19, RPS25, RPS7, RPTOR, RSL1D1, RSPRY1, RTL8C, RTN4IP1, RUFY2, RWDD4, S100A6, SACK1H, SAMHD1, SBNO1, SCML2, SDE2, SDF2L1, SDHA, SEC22A, SEPTIN6, SERPINE2, SERPINE3, SERPINF1, SERPINH1, SETX, SFXN2, SGCB, SGCE, SGSH, SGTA, SH3BGRL, SH3PXD2A, SIL1, SLC16A3, SLC1A3, SLC25A10, SLC25A13, SLC25A46, SLC2A1, SLC30A1, SLC30A9, SLC34A2, SLC35E1, SLC35F6, SLC39A7, SLC4A2, SLC7A7, SMARCAD1, SMC1A, SMC2, SMG6, SMOC2, SMPDL3A, SMTN, SMU1, SNIP1, SNRNP200, SNRPB2, SNU13, SNX15, SNX17, SNX29, SON, SP1, SPARC, SPCS1, SPDL1, SPRYD4, SPTY2D1, SRGAP3, SRP19, SSRP1, ST13, STARD13, STING1, STK25, STRBP, STXBP6, SULF1, SULT1E1, SUMO2, SUPT16H, SUPT5H, SYPL1, TAF5L, TAF7, TARS3, TAX1BP1, TAX1BP3, TBC1D15, TBC1D23, TBC1D7, TBL3, TECR, TENM3, TGFBI, TGFBR3, THADA, THEM6, THOC3, TIMCC, TIMM17B, TJP1, TK1, TLCD3A, TM7SF2, TMA7, TMEM109, TMEM14C, TMEM245, TMEM259, TMX4, TNC, TNFAIP8, TPM1, TPM3, TPRKB, TRAM1, TRAPPC10, TRAPPC2L, TSHZ3, TSPAN15, TTI1, TUBB3, TUBB8, TUBGCP3, TYMP, TYMS, UACA, UBA7, UBE2G1, UBE2J1, UBFD1, UBLCP1, UBR3, UBR5, UHRF1, UQCC1, UTP20, VAT1L, VDAC3, VGLL4, VPS16, VPS26C, VPS51, VTN, WDR4, WDR7, WIPF1, WIZ, WLS, WNK1, WT1, XPA, XPNPEP3, XPO5, YIPF4, ZC2HC1A, ZC3H4, ZDHHC3, ZFAND1, ZFAND6, ZFYVE19, ZMYM2, ZNF22, ZNF414, ZNF609, ZNF703
